Paper: PMC5460143
Source: Rummagene, which extracts columns of genes from supplementary tables. Genes are given as human symbols even where the study used another organism, and not in the table's order.

Column: 41598_2017_Article_3000.nxml--Projection_region
Caption: The L5 type I neurons showed different projection profiles under multi-region projection mode. Table **1**  Multi-region projection ratio of L5 type I neurons projecting to the target regionscstSTRTHHYMBP
Genes (5): MB, OCA2, TH, KDM5D, STATH
